Source: Rummagene, which extracts columns of genes from supplementary tables. Genes are given as human symbols even where the study used another organism, and not in the table's order.

Genes (15): FMOD, COL1A2, CTSK, HSPG2, BMP5, MMP2, SPARC, BGN, MGP, DCN, PLOD2, LOX, CCN2, FN1, FSTL1
Column: phy2-2-e12255.nxml--Gene
Caption: were subsequently analyzed for GEO data sets involving exercise and skeletal muscle specific intervention. (**Table 2**)  GEO dataset analysis of potential skeletal muscle genesBGNBMP5COL1A2CTGFCTSKDCNFMODFN1FSTL1HSPG2LOXMGPMMP2PLOD2SPARC

Paper: PMC4332228
